Paper: PMC8767772
Gene lists read by software from the paper's tables and supplementary files (Rummagene). Names were converted to human gene symbols, whatever the organism studied; row order is not kept.

Column: 43856_2021_42_MOESM1_ESM.xlsx-Sheet1-Unnamed_3
Caption: enhance the sensitivity of immune response detection. The custom panel targeted 262 genes with 783**1**  Supplementary Data 1
Genes (222): HLA-DQA1 STOML1 KIFC1 OR10C1 CCHCR1 TBC1D5 PGLYRP4 TLR3 AGL HFE ICAM1 DEXI ATP2C1 SERPINB7 TMEM185A S100A8 HLA-DPB1 AIF1 SCNN1A CFHR3 REC8 RNF43 SUN1 NFKB1 ZNF610 MSH5 LCE3C CYRIB DENND2B CIITA HLA-DRA RALYL CELF4 HLA-G PSORS1C2 NFKB2 E2F5 HRNR IFI44 TBK1 MEF2C DDR1 LST1 MCCD1 SERPING1 HLA-DPA1 APOL6 EGFL8 HLA-C LCE2C GPX5 STAT4 NRCAM RPS6KC1 PPP2R5A HLA-B ZNF512 JAK2 NLRP2 PRR9 GPANK1 OR12D2 PDIA3 C6orf136 ANKRD28 XPOT OR2H2 LAP3 LRBA OR2J2 SPRR4 PPP6R3 SPRR1A LTA CATSPERG KCTD16 ATAT1 FRMD3 ABCF1 KPLCE TNFSF13B C4A OR14J1 C7 BCL2L14 CD4 NELFE THRB NLRP5 ZNF248 UBE2K C4B PRRT1 FLG MDC1 SHMT1 MOG PPT2 TLR4 CUTA LELP1 FKBP5 LCE2B SPRR3 TRIM37 IFI35 TRIM15 LCE1D LY6G6F-LY6G6D CD40 B2M CEP162 NLRP3 KPRP DTNB YY1AP1 IVL TNFRSF14 RNF5 REL TAP1 TRIM27 TRIM39 GTF2H4 SYNGAP1 CFH IFITM1 TCF19 HSD17B8 RXRB TRAF3 CSNK2B LCE1E TRPM4 HSPA1B TUBB S100A13 IFI44L CALR C6orf15 SPRR1B KDM4C CFHR1 TSBP1 CFHR4 TRAF2 CFHR2 HLA-F RPL13A TRIM33 RTP4 TRIM10 PRR3 CHTOP NLRP4 MX1 RING1 NLRX1 VEZT OR2H1 NLRC5 CFB USP8 CYP21A2 TMEM62 PHF1 RPS18 HLA-DQB1 SLC44A4 APOBEC3G S100A7 HLA-E MUCL3 BRD2 GAPVD1 TLR2 HLA-DQA2 CDKN1A MICA DAG1 CATSPER2 TRIM40 PSORS1C1 LTBR DYSF ACBD5 HLA-A CCDC66 C2 LCE2D LCE4A XAF1 IFI16 TNF SNX14 PSMB9 MICB ZMYND11 APPBP2 OR2J1 MMP25 VARS2 SPTLC3 SKIC2 NLRP11 CTNND1 PRRC2A TK2 RELB PPP1R11 PCDH15 TRIT1 SLCO5A1 ASPM ELAVL2 AGPAT1 SNAPC3 EHMT2 PML MPIG6B OSMR VPS52

Column: 43856_2021_42_MOESM3_ESM.xlsx-Sheet1-Unnamed_10
Caption: SARS-CoV-2. This analysis yielded 1501 significant CpGs (adjusted P value < 0.05) (Supplementary Data **3**)  Supplementary Data 3
Genes (781): PIK3R5 IL6R BAG6 TIFAB TBCD SUCLG2 CELF2 POLE TMEM88 SEMA5A SETD7 HM13 ROR1 RSAD2 GSKIP MYADM NFAM1 SLC27A4 MORC1 CHD3 CREB3L2 ZMYND10 SGMS2 GPR176 PDE4D HYCC2 IVNS1ABP CERT1 TMEM44 FAM53B PSME3 CSGALNACT2 TMEM184B PCMTD1 SMARCC2 CCSER1 CLNK KLF12 SEMA3C GRB10 HCFC1 ZDHHC7 TFAP2E KDM6A LDAH TLCD1 ZNFX1 THBS1 KCNAB2 SEMA4A DCAF10 TRIOBP TSPAN14 XPO6 TNRC6B MIER2 EPSTI1 KATNIP TECPR2 TMEM131 PRDX4 GSTM4 ADK PCYT1A MRTFA TRIM22 MATN2 IL18RAP MAD1L1 TUBB RBX1 RABGAP1L PTPRJ DCTN2 RPH3A ARHGAP15 VOPP1 SNTB1 NKX3-1 LIN54 PHIP ALDH3B2 ARHGAP24 TECR AAK1 XRCC5 RASA3 FCHSD2 LMTK1 LHPP PIK3R3 PRKAR2B ARF3 DIP2A USP4 AMN1 PAG1 NISCH RAVER2 PHTF2 CD200R1 CAMP DSE PRAMEF2 TRERF1 BLCAP SORBS2 SLC7A7 TCEA3 MYO1G PDIA5 IL11RA GNAI2 PLEKHA2 RHOA CALHM1 MAP3K20 LGR5 PRKCA HIPK2 USP34 ENPP4 SYNJ2 ALAD NIBAN3 YIF1A SYNE3 HIRA FBXO8 INSC MAP4K4 KAT6B LYZ PARP14 CNTNAP4 C6orf136 RREB1 LPP SLC35E3 KIAA0930 SSU72 ABTB2 KLF13 SUDS3 BCL2 EFEMP2 TSPO NFKBIZ ATL2 DNAJC9 ZNF277 RXRA PDLIM7 PLSCR1 TTC32 IFI27 CCDC69 ERICH1 XAF1 FAM151B IFI44 FOXN3 SATB1 MTHFD1L MTMR3 SLC29A3 TCF4 TKTL2 OXR1 PHACTR2 WRAP73 RUNX2 MMAA DTHD1 KRT7 SLC25A36 DYSF LRIG1 ABCC2 RAP1GAP2 PGLYRP1 SYNCRIP UGGT1 PCSK5 FOXO3 ORAI2 INPP5D C11orf71 NFIA CAMK2G DDX60 DMXL1 MAN2A2 TSPAN4 WDFY4 CYRIA EHD1 ADAM19 FNDC3B SNX29 INPP1 SP110 SPATS2L ADAM23 EPS15 H3C12 MNDA BCL6 HDAC8 TIAM2 ESYT1 FOXK2 CNTNAP2 UBE2H ANKLE2 DAAM2 RNF38 PRKCE LTF SMAD9 VIT LPCAT1 FAM107B LYN ABRAXAS2 UGP2 BCL2L14 IKZF1 ZC3H7A ITGB2 FGFRL1 PCNT LIPC EYS LRRC74A MRTFB LRRK1 MAML2 CAP1 GPHN BDKRB2 IRF2 ARSG USP35 ZDHHC17 GABBR1 EML1 TRIO RSRC1 SULF2 DDX47 AP3D1 CTNS CTSD MACROH2A1 PALLD PYCR2 ATP9B NDUFAF6 PLD3 TGM4 ERCC4 BMPR1B SGK1 SCN2B CCN4 CIMAP1B MYRFL TAB1 MTCL1 OSBPL5 UBASH3B DSCAML1 FOLR2 RASA1 NRDE2 SOX8 PILRB FOXP1 LYST MICAL2 VWA1 PCCA FAIM2 TIMM44 PDSS2 ACSM6 CSF2RB GADD45A SLC8A1 FMNL2 EFNA5 FRMD4B ZMIZ1 FAM234A IFIT3 SLC24A4 RALBP1 MIS18BP1 MTMR7 IRS2 KLF7 BRD2 DEK RAB37 TMEM240 PRG2 HDLBP FBLN1 SOX6 LAG3 PDZRN4 STXBP2 F12 EFR3A ZNF365 ZNF592 PARVB CLASP1 SYNE2 SCARA5 GALNT12 MARF1 SYDE1 SLC39A11 CYB5D2 KDM3B PTBP1 TOP1 RASSF3 UPF2 ZBTB7B NCOA2 AHCYL2 CDH13 PADI6 SHF TMIGD1 PDZD2 CDKL1 BST2 SETD1B A2ML1 STX6 SLC25A13 SRPK2 DIP2B DYRK1A CCDC12 SAP30BP LCP2 PHF20 IL1RAP TSNARE1 RGMA CARMIL1 CDA KLC1 ZNF398 LDLR RIPOR2 MYO1E RHOH PREX1 EED CPN1 IRF9 ZEB2 ADGRV1 DLGAP1 NRG2 EXOC5 PIEZO1 LAMB1 CSF1R ANKFY1 PPFIBP1 CPEB4 APAF1 FARSB MICU1 NBDY OASL ILKAP NLRC4 CADPS ATP2A3 ASCC2 TCF7L2 RAB21 RPTOR CMPK2 SYT6 TNFSF13B CLIC1 LIMK2 TMEM217 ITGA9 PTPRA VDR FBRS CTSS DENND1A LMO7 FGD5 BRD7 EDC3 MX2 FBXO31 FBXW7 SFT2D3 RFTN1 NWD2 TMEM91 RAF1 AHI1 NUDT1 POU3F3 HTRA1 SH3BP5 FBXW2 AHRR TMTC2 TTLL10 CNTRL AP3M2 SEC14L1 PACSIN2 SLC38A10 CHST12 CASKIN1 PRDM16 OAS3 CCL16 GDAP1L1 ERLIN1 COTL1 IGFBP5 TFCP2 PLCXD2 CCNY GALNT2 KCNMA1 DHODH CPEB3 TMEM190 LARP4B TK2 PIK3R2 APC PGS1 MAST4 SLC49A4 RABGAP1 CAB39 SH2D3C CCL25 ATF7 UBR5 TIMP2 TMCC2 SCLT1 ATP8B1 ZBTB44 SESTD1 SNX27 SLC43A1 PTPRN2 ASB14 CTXND1 ZBTB38 TMEM94 RCSD1 FCSK SMAD2 KREMEN1 SFMBT1 HAVCR2 TLR4 ARID3A RNF7 ETV6 ZHX2 ST8SIA6 DNAJC5 CAPN11 ELMO1 PCK2 TEC NRXN1 CNR2 JARID2 MAGOHB DENND2D ZXDC ACTR5 RNASE13 RYBP PLCB1 BIN2 TMEM131L CYS1 TFR2 KCMF1 CADM3 IFI44L SRI VPS35 SEMA4C SPIRE2 PMP22 ARHGAP18 KIAA0319L PKN1 RIN3 DMC1 MKNK1 AGR2 GNG7 TPPP3 FYB1 DOCK1 EIF3B AKAP13 LRCH1 RNF213 SHANK2 ICAM3 FAM169A TRAF1 NXF1 GTPBP2 PLEKHA5 SLC35F3 CD82 MPO MSH3 IFFO1 XXYLT1 ZBTB40 DHCR24 SYCE1L GANC CCNA1 MCUR1 ZKSCAN1 AKAP9 HSPBAP1 AQP8 MX1 NCDN GPSM1 SAMD4A CAST ACTN4 PTPRC EEF1AKMT3 REEP5 TACC1 CHMP4B CUL3 SERPINA1 CDK5RAP2 CLMB LCN2 ASAP1 ACOXL NUP93 KCNQ5 LRG1 ZDHHC14 CD81 SHLD1 PALD1 XPR1 GLG1 PRLR AHNAK TFDP1 MME ARHGAP26 PTK2 RAB31 ZFAND2B GNA14 TRIM39 RGL1 RNF4 DIAPH1 TRA2B RUNX1 ZNF280D TNFRSF11A TMEM266 TPST1 RARA CBFA2T2 OAS1 CRACDL BANP AIM2 CHRM1 SEZ6L MBTPS1 KCNH6 HIPK1 ASAH1 GCSH MED12L PHACTR3 LHFPL3 NCOR1 PLEKHM2 DYRK2 FHIT APOBR CDCA7 SH3TC2 THSD4 CHST11 CAPN10 CREBBP NME8 TK1 ANTXRL ACACA KANK2 MGRN1 CARM1 ZFAND3 TCP11L2 EMC1 LMNB2 KCNQ1 ICA1 HIPK3 L3MBTL4 ZNF536 GNG2 CEP350 ANAPC7 CFAP61 ROCK1 SLC25A3 MOB2 ATP6V1H CYSLTR2 ITPRIP ANKRD12 EEFSEC CDC42EP3 PBRM1 CD38 CLC PARP10 SBNO2 FOXK1 ESPNL EIF4ENIF1 MCU DYNC1I2 SLC38A2 MIPEP SND1 SIAH1 PLBD1 METTL22 RHOF SPIDR TEX2 VKORC1L1 COQ2 COL23A1 AREL1 XYLT1 SLC12A7 USP3 NSD2 SP140 SSH2 OR3A2 DYNLL1 HCLS1 GAL3ST2 HAL SAFB2 TET3 ZIC4 ADAMTSL3 RFC2 KCNQ4 CDK17 ARF1 IL12B GOLIM4 WIPF1 ACTB CYSTM1 FRMD4A TNFRSF1A TLK1 SLC38A1 LBR UPB1 FUT4 FNBP1 ANGPTL6 SLC45A4 FYN GTF2E2 ETS1 STK39 ST3GAL6 SCPEP1 IRF7 DNAJC5B KCNIP2 KCNIP1 ZNF865 PEAK3 CCM2 NTAN1 SPATA13 TBC1D1 FAM168A YPEL3 DUSP14 ARL8A DENND1B SWI5 HRH1 AP5S1 PLCD1 OAS2 PHRF1 CABYR PDZD8 SSRP1 PLXNC1 CGNL1 MTRES1 PLPP3 MAP3K5 ZFP90 GYPC AZIN1 MAP3K1 ANK3 RTP4 GAB1 TOR1AIP1 DBNDD1 CXXC5 SEMA4D AGAP1 M1AP IFIH1 ACAP2 DOC2B NDST2 NEK4 NCBP3 MBNL2 SMCO4 PUM2 WDR90 FMN1 SHKBP1 ATG13 FNDC3A UBE2R2 ADIPOR2 SRGAP1 PDZK1IP1 PTPN21 SH3BP5L CSTF3 DGCR8 APP IRF8 MTMR2

Column: 43856_2021_42_MOESM4_ESM.xlsx-Sheet1-Unnamed_10
Caption: We next compared 16**4**  Supplementary Data 4
Genes (278): GLYCTK TM9SF4 HOXD1 TRIM39 NAA25 NOLC1 AP1AR ZNF573 LAMC3 RFX3 CNOT8 TBC1D22A GTPBP8 SAMD4A OTOR ARHGAP25 ITPA MYL6B GTF2E2 KCTD18 PARP4 PPP3CA TCF7L2 TANK C11orf58 KXD1 TENT2 TMEM106B TNFRSF14 NEK1 UBL7 DNAJC27 PLXNA2 PDE1B SYNGAP1 GUCY2D RAPGEF4 NCEH1 DRC11L MYO5B TEX2 SCN8A ZDHHC5 CCDC14 CCDC90B ANXA7 CDK5 MGST1 ULK4 CALM2 ALOXE3 KIFC1 HTR3A TIPE3 COTL1 RPL14 RSRC1 ZNF816 FBXL13 MTA3 ZHX2 KDM3A RNF139 ZNF420 SLC25A32 PIP4P2 PGBD5 ISOC1 RPS27L ICA1 TOP1 INMT SPECC1 TFAP2D TNRC6B HSD17B12 OAF PCM1 SLC12A8 MTRF1L CEP78 SLIT3 KRI1 FRA10AC1 RUFY1 NKD2 BSDC1 USP38 SH2D3A CCDC149 PAG1 ZBED4 PSAP CYP11B2 MICU1 TRIO TRIM9 CDKN1B RALGAPA2 STK33 KIF1B SND1 TEDC1 PNPLA7 PBX1 JAKMIP3 CFAP45 SPDYE4 GOLGA4 NWD2 MLLT3 MSRB2 UBE3A YWHAE LAMB1 C5AR2 ZNF143 AMDHD2 CAST IL15 TRMT11 TCF4 SLC25A16 LYST CALCOCO2 MNDA CLCN3 IFIT3 FUBP1 HJURP AP2S1 SLC9A9 PPP1R11 KCNQ1 PRKCQ DLGAP1 HECW1 SLC35G2 ALG10B INPP4A PGS1 NIPSNAP3B PIGQ THG1L CCDC71L SORCS1 HKDC1 WIPF3 DST RUFY2 ANKRD42 TRIM65 CHCHD5 ARF4 CTBP2 PLXNC1 ZMPSTE24 TUT7 ZBP1 ZBTB35 SRSF7 DIPK2A RILPL2 RNASEH2B DMTF1 PSMB9 SH3YL1 IL6R RXRA ZNF688 CLPTM1 TMEM132A PLSCR4 CD55 TUBA1A GDPD5 MACF1 TJAP1 PRMT3 VDR PIAS3 SCAF11 MRPS28 FBN1 BCL6 BAG6 TSSC4 ZNF366 PAX6 TIPIN MRPL35 AFF3 PSORS1C1 BLOC1S2 ATP11A TBC1D12 KCNQ5 PRMT6 SNRPG CDC42EP3 CEP70 GYPC RALB DUSP16 NIPSNAP3A EDEM3 MAPKAP1 KNG1 PDE5A ZNF133 EIF4E3 MYO16 TMIGD1 TES PHF21A EBF1 IGSF10 METTL3 RTTN FYN CNNM1 UBQLN1 SMCO2 HSPA5 MXI1 CDC27 SELENOK XRN1 SERPINE2 KIF13A SNRPD1 CAPN15 DAAM1 NME8 CSGALNACT2 U2AF2 CDC42BPB RPL28 KIAA0040 ATP8A1 DSE SNRPA1 AHCYL2 IL27RA RBPMS PIEZO2 CIPC RGS14 SPATA13 YAE1 CYFIP1 NUDT9 HM13 KCNJ15 APP LRMDA TRIM15 CTSS RIF1 ARPP19 GGN UNC5D EEF1G PAM ROS1 FOXP1 RASGEF1B TMEM39A HSPH1 AHNAK WDR90 ZPR1 C1GALT1 SPRED2 ZNF398 MARK2 CALHM2 SLC36A4
